Gene lists read by software from the paper's tables and supplementary files (Rummagene). Names were converted to human gene symbols, whatever the organism studied; row order is not kept.

Genes (66): ABCA5 ACAA2 ACAT1 ADHFE1 AGTR1 AK9 AKR7L AMY2B ANAPC2 ANKS6 AOPEP AQP1 ARHGAP24 ARHGAP8 ARHGEF9 ASTN2 AUH BAG1 BBS1 BCKDHB BDH2 BSPRY BTBD9 BTNL9 C1orf210 CACNB2 CALCOCO1 CAPN13 CBR4 CBX7 CDADC1 CDC14B CDK20 CDS1 CENPV CGN CHAD CIRBP CPEB3 CPO CRAT CRY2 DET1 DMRTA1 DNAJC28 DZIP3 EFCAB6 ENAM ENOSF1 ENPP5 EPB41L5 EPHX2 ERBB2 ETFDH EZH1 FAAH FHIP1A MICU1 MPC1 MTURN NAXD NPR3 PGAP4 SOWAHB SPATA6L TRMO
Column: 12894_2021_820_MOESM2_ESM.docx-0-Unnamed_0
Caption: and miRmap programs (Fig. 4a). Using LinkedOmics to analyze mRNA/miRNA expression data, we identified **2**  Additional file 2: Supplementary Table S2: 234 genes that negatively correlated with let-7i-5p expression

Genes (65): ELP1 FAM47E FANCC FBXO9 FRMD1 GARNL3 GATB GBA2 GLS2 GPR17 GPRASP1 GRAMD1C GTF2IRD2 HABP4 HIBCH HLF HOOK2 HSD11B2 HSD17B8 HSDL2 IL17RD IMPA2 IMPG1 INTU IVNS1ABP KANK3 KAT5 KBTBD3 KIAA1328 KIF12 KRABD2 LDHD LIN7A LLGL2 MAP7 MCF2 MCF2L MED22 MRPL50 MRPS31 MRPS9 MRRF MTFR1L MUC20 MUC4 MYL3 NDRG2 NEIL1 NICN1 NINL NIPSNAP3B NOXA1 NR3C2 NUDT6 OGDHL OTUD7A OVOL1 PCCA PER3 PKHD1 PLEKHA7 PLEKHH1 PLEKHH2 PLLP PPP1R26
Column: 12894_2021_820_MOESM2_ESM.docx-0-Unnamed_3

Genes (73): PLRG1 PNPLA7 PPARG PPARGC1A PPP1R13B PRR5-ARHGAP8 PTGR3 PTH1R PTPN3 RAB3IP RABGAP1 RALGPS1 RAPGEF2 RAPGEF3 RBPMS2 RGL3 RNPC3 SCN4A SECISBP2 SENP8 SGSM1 SIRT5 SLC16A11 SLC22A13 SLC25A4 SLC2A11 SLC2A4 SLC5A8 SPATA24 STX17 SYN3 TBC1D13 TEF TJP2 TMEM80 TMEM8B TPPP TRMT10B TSC1 TSPAN7 TUB UNC13B VPS13A WLS XPA YTHDC1 ZBTB3 ZBTB5 ZDHHC6 ZER1 ZNF132 ZNF135 ZNF154 ZNF211 ZNF274 ZNF304 ZNF397 ZNF418 ZNF433 ZNF471 ZNF483 ZNF540 ZNF549 ZNF577 ZNF594 ZNF671 ZNF76 ZNF763 ZNF773 ZNF780B ZNF782 ZNF839 ZSCAN18
Column: 12894_2021_820_MOESM2_ESM.docx-0-Unnamed_6

Genes (5): CPEB3 HABP4 PPARGC1A SLC25A4 TSC1
Column: 12894_2021_Article_820.nxml--Target
Caption: and miRmap programs (Fig. 4a). Using LinkedOmics to analyze mRNA/miRNA expression data, we identified **2**  Statistical analysis of the binding score and association between the five genes and let-7i-5pmiRmapHABP4CPEB3TSC1SLC25A4PPARGC1A

Paper: PMC8005230
